Source: Rummagene, which extracts columns of genes from supplementary tables. Genes are given as human symbols even where the study used another organism, and not in the table's order.

Genes (10): CD9 CD86 CD79A CD22 CD72 CD24 CD200 CD38 CD19 CD40
Column: 1471-2164-14-832-S1.pdf-25-IgM
Caption: and other methodological details are provided in the Methods section. Results in Additional file **1**  Additional file 1Supplemental Material. Additional material and analysis is available in the supplemental.pdf file  Click here for file

Paper: PMC3879090
